Paper: PMC2688074
Source: Rummagene, which extracts columns of genes from supplementary tables. Genes are given as human symbols even where the study used another organism, and not in the table's order.

Column: pone.0005846.s009.xls-Tabelle1-Gene_Symbol
Caption: with increasing donor age whereas 85 ESTs (including 60 non-redundant genes) were significantly down-regulated (**table S1**)  Gene list of differentially expressed genes in aging of MSC. This table summarizes significantly age-induced (red; 99 ESTs) and age-repressed genes (green; 85 ESTs). The table contains the following columns: 1) Affymetrix ID, 2) Gene Titel, 3) Gene Symbol, 4) Chromosomal location, 5) number of present detections in 12 hybridizations, 6) Correlation coefficient with the template (PTM-matching), and 7) P-value.(0.06 MB XLS)  Click here for additional data file
Genes (147): AADAT, ABHD2, ACSL5, ACTRT3, ADAMTSL4, AJUBA, AKIP1, AMPH, AP5M1, APOL6, APOLD1, ARF3, ARL5B, ARSB, ATF7IP2, BCAT1, BICD2, C21orf91, CAPG, CARD10, CDCP1, CDIP1, CELF2, CELSR2, CERS6, CNKSR3, DDI2, DDX24, DHRSX, DISC1, DLX6, DNAJA4, DNER, DOK5, E2F3, EML1, EPB41L3, ESM1, EXOSC2, FAM13C, FERMT1, FJX1, FKBP14, GBP1, GEM, GFPT2, GLUD1, HELQ, HMGB2, HOXA5, HOXA7, HOXB3, HOXB7, HOXC6, HTRA4, IL13RA2, IRF7, ISCA1, KCNK1, LAMA2, LAMTOR3, LTBP1, MAP3K20, MARK1, MEOX2, MFAP5, MGLL, MICALL2, MID1, MOSPD1, MSI2, MTARC2, MYL9, MYO1B, MZT2B, NAGS, NDUFB1, NFE2L2, NLN, NPC2, NR2F1, OCIAD1, OSBPL7, PAMR1, PEX19, PIP4K2C, PITX2, PNPLA2, PPARG, PPM1K, PRKAR2B, PRNP, PTN, QPCT, RAI14, RAMAC, RGMB, RNF20, ROBO1, RPS6, S100A4, SAMHD1, SBSN, SCAMP1, SEMA4F, SGPL1, SHOX2, SLC2A5, SLC35E1, SLC38A5, SLC6A15, SLU7, SMAD6, SNAPC5, SPRY1, SRF, STAT5B, STEAP3, STRBP, SULT1A1, SULT1A2, SVBP, SYDE2, SYNM, TANC1, TBC1D8B, TBX15, TCEAL7, TDO2, TLR4, TMEFF2, TMEM94, TNFRSF10A, TPBG, TREM1, TSHZ3, TWIST2, UBE2D4, UBE2E2, USP53, VEGFA, VEPH1, ZNF117, ZNF30, ZNF502, ZNRF1, ZZZ3

Column: pone.0005846.s013.xls-Tabelle1-Gen
Caption: capacity cDNA reverse transcription kit (Applied Biosystems). Primers were obtained from Biospring (Frankfurt, Germany) (**table S5**)  Primer list.(0.02 MB XLS)  Click here for additional data file
Genes (20): ANXA2, EGR1, GAPDH, HOXB3, HOXB7, IL13RA2, IL7R, LAX1, MID1, MYADM, MYLIP, PCDH9, PIM1, PPARG, S100A10, S100A4, SNAPC5, TIPIN, TREM1, VIM

Column: pone.0005846.s010.xls-Tabelle1-Gene_Symbol
Caption: up-regulated in higher passages, whereas 698 (including 481 non-redundant genes) were down-regulated (figure S5; **table S2**)  Gene list of differentially expressed genes in replicative senescence of MSC. This table summarizes significantly senescence-induced (red; 1257 ESTs) and senescence-repressed genes (green; 698 ESTs). The table contains the following columns: 1) Affymetrix ID, 2) Gene Titel, 3) Gene Symbol, 4) Chromosomal location, 5) number of present detections in 9 hybridizations, 6) Correlation coefficient with the template (PTM-matching), and 7) P-value.(0.40 MB XLS)  Click here for additional data file
Genes (1390): A1BG, AAMDC, ABCA13, ABHD12, ABHD3, ABHD4, ABI1, ABI3BP, ABL1, ACAA2, ACADM, ACP1, ACP6, ACVR1, ACVR1B, ADAMTS1, ADAMTSL1, ADD1, ADH1B, ADM, ADNP2, ADSL, AGA, AGO1, AGTR1, AHNAK2, AIFM2, AIMP1, AIMP2, AK3, AK5, AKAP7, AKT3, ALAD, ALAS1, ALDH16A1, ALDH2, ALDH3A2, AMACR, AMFR, AMMECR1, AMOTL1, AMPD3, ANK2, ANKEF1, ANO6, ANP32A, ANTKMT, ANXA2, ANXA4, AOX1, AP1S2, AP3B1, AP3M2, AP3S1, AP5Z1, APCDD1, APOBEC3F, APOD, APOL1, AQR, ARFGAP2, ARHGAP12, ARHGAP23, ARHGAP24, ARHGEF28, ARHGEF9, ARIH2, ARL1, ARL5A, ARL6IP5, ARL8B, ARL9, ARSB, ARSJ, ARSL, ART3, ASAP2, ASB1, ASB5, ASXL1, ATF6, ATG3, ATL1, ATL2, ATOSA, ATP2B4, ATP5F1C, ATP5MG, ATP5PO, ATP6V0C, ATP6V0E1, ATP6V1A, ATP6V1C1, ATP6V1E1, ATP6V1H, ATPAF1, AZIN1, B4GALT4, BAG6, BAHD1, BBS2, BBS9, BCAP29, BCAR3, BCAS2, BCCIP, BCL2L12, BCL2L13, BCL9, BCOR, BCR, BECN1, BEX3, BHLHE40, BHLHE41, BID, BLOC1S1, BMP5, BOD1L1, BPGM, BRAF, BRD9, BRF2, BRI3, BRMS1L, BSDC1, BTF3, BTF3L4, BYSL, C14orf132, C1QTNF1, C1orf52, C4orf36, C5orf15, CA12, CA13, CACNA1A, CALM1, CAMK2D, CAMK2G, CAMK2N1, CANX, CAPN5, CARD6, CARD8, CASP1, CAST, CBR4, CBS, CBX1, CBX5, CCBE1, CCDC127, CCDC59, CCDC68, CCDC8, CCDC93, CCHCR1, CCL13, CCL2, CCL28, CCL7, CCNC, CCND1, CCPG1, CCSER2, CCT6A, CCT8, CD151, CD47, CD59, CD81, CD99L2, CDC16, CDC25B, CDC26, CDC37L1, CDC42SE2, CDCA7L, CDIPT, CDK5RAP2, CDK6, CDKN2A, CDKN2B, CDKN2C, CELSR3, CENPL, CENPN, CENPV, CEP104, CEP112, CEP164, CEP20, CEP57, CEP70, CEP76, CERCAM, CERS6, CERT1, CFAP263, CFAP36, CGREF1, CHCHD10, CHCHD4, CHCHD5, CHCHD7, CHI3L1, CHIC2, CHMP2B, CHPF, CHRDL1, CHST15, CHTOP, CITED2, CLCN3, CLDN12, CLEC3B, CLIC4, CLK2, CLK4, CLN5, CLN8, CMAS, CNEP1R1, CNIH4, CNPPD1, CNRIP1, COL4A5, COLGALT2, COMMD4, COMT, COPS4, COPZ2, COQ10B, COQ2, COQ5, COX7C, COXFA4L2, CP, CPM, CPNE3, CPSF6, CPT2, CREB3L1, CREB3L4, CREBL2, CRIM1, CRTAP, CSGALNACT2, CSNK1A1, CSRP2, CST3, CSTF1, CTBS, CTDSP2, CTDSPL2, CTHRC1, CTIF, CTNNB1, CTPS2, CTR9, CTSB, CTSL, CUL4B, CUX1, CXCL2, CXCL3, CYB5R1, CYB5R3, CYLD, CYP4V2, CYSTM1, DAB2, DAP3, DAZAP1, DCAF6, DCN, DCP2, DCTD, DCUN1D3, DDHD1, DDR2, DDX1, DDX18, DDX46, DDX50, DDX52, DEDD, DENND10, DENND4A, DENND4C, DFFA, DFFB, DHRS1, DHRS7, DHX8, DIAPH2, DISP1, DKK3, DLC1, DLX1, DNA2, DNAAF9, DNAH14, DNAH3, DNAI4, DNAJB4, DNAJC15, DNAJC19, DNAJC21, DNAJC25, DNAJC5, DNASE1L1, DNASE2, DNMT1, DOCK6, DOCK7, DOCK9, DOK5, DPH3, DPH5, DPH6, DPYSL2, DPYSL3, DRAM1, DSP, DST, DUSP10, DUSP12, DUSP14, DUSP18, DUSP3, DUT, DYNC1I1, DYNC1LI2, DYNLT3, EBP, ECM1, EDEM1, EDRF1, EEF1A1, EEF1D, EFNB1, EFTUD2, EIF2AK3, EIF2B5, EIF3E, EIF3J, EIF3M, EIF4A1, EIF4A3, EIF4E2, EIF4E3, EIF4EBP2, EIF5, EIF5A2, ELF4, EMC7, EML1, EMP2, EMSY, ENC1, ENKD1, ENPP4, ENPP5, ENY2, EPB41, EPB41L1, EPB41L2, EPG5, EPHA4, EPOR, EPSTI1, ERC1, ERCC3, ERCC6, ERF, ERLEC1, ERLIN2, ERMP1, ERO1A, ESYT2, EVC, EXD2, EXOC6B, EXOC7, EXT1, EZH2, F2R, F8, FABP4, FAHD2A, FAIM, FAM168A, FAM171A1, FAM174A, FAM177A1, FAM219B, FANCL, FANK1, FASTKD1, FASTKD2, FAU, FBL, FBXL16, FBXO5, FEM1C, FERRY3, FGD4, FGF1, FGFR1, FICD, FKBP15, FKBP1A, FKBP3, FLNB, FLVCR2, FMC1, FMN1, FRMD8, FTH1, FUOM, FUZ, FYCO1, FZD6, GAB2, GALNT11, GALNT5, GART, GAS6, GBP3, GCAT, GCLC, GCNT3, GFER, GGA1, GGCT, GGH, GIGYF2, GJC1, GLMN, GLMP, GLRB, GLRX, GM2A, GMFG, GMNN, GNAQ, GNB1, GNG12, GNL3, GNPTAB, GNPTG, GOLGA2, GOLM1, GOLM2, GOLPH3L, GPATCH2, GPC6, GPM6B, GPNMB, GPR137B, GPR155, GPR85, GRB14, GRINA, GRK5, GTF2H3, GTF2IRD2, GTPBP6, GTPBP8, H2AC6, H2AZ2, H2BC12, H2BC5, H2BC9, H3-3B, H4C8, HAGH, HAUS1, HAUS4, HDAC1, HDAC11, HDAC2, HDAC9, HDGFL3, HEATR3, HEBP1, HECW2, HEG1, HELQ, HENMT1, HERPUD2, HES1, HEY1, HLA-DPB1, HLA-E, HMCES, HMG20B, HMGB1, HMGB2, HMGN1, HMGN2, HMGN3, HMGN4, HNRNPA1, HNRNPA3, HNRNPD, HNRNPDL, HNRNPH1, HNRNPH3, HNRNPM, HNRNPR, HP1BP3, HPF1, HPS3, HS2ST1, HSD11B1, HSD17B10, HSD17B12, HSPB6, HSPB8, HSPBP1, HTRA3, IBA57, ID1, IDH3B, IDS, IER2, IFFO1, IFIT1, IFIT2, IFT38, IFT54, IFT81, IGFBP2, IL10RB, IL12A, IL17D, IL17RB, IL4R, ILF2, ING3, INKA2, INTS14, INTS7, IPO5, IRS1, ISOC1, ITFG1, ITGAV, ITGB5, ITGBL1, IVNS1ABP, JCAD, JDP2, KANK1, KAT6B, KATNAL1, KATNBL1, KCTD14, KCTD15, KCTD18, KDELR1, KDELR3, KDM1A, KDM4B, KDM5B, KDSR, KGD4, KHDRBS1, KHNYN, KIAA1191, KIAA1549L, KIF13B, KIF3B, KLF11, KLHL18, KLHL21, KLHL27, KLHL41, KLHL42, KPNA1, KRABD5, LAMC2, LAMP2, LANCL2, LAPTM5, LARP6, LAYN, LBR, LDHB, LDOC1, LGMN, LHFPL2, LIMS1, LIPA, LMF1, LMF2, LMO7, LNPK, LOX, LOXL4, LPP, LPXN, LRCH3, LRIF1, LRP10, LRRC32, LRRC40, LRRC42, LRRFIP2, LSM8, LUC7L, LUC7L3, LXN, LY96, LYPLA1, LYPLAL1, LYST, LZIC, LZTFL1, MACF1, MACIR, MAFF, MAGI2, MAN1A1, MAN1B1, MAN1C1, MANSC1, MAP1LC3B, MAP2K6, MAP4, MAP4K3, MAP4K4, MAP6D1, MAPKAP1, MATN3, MATR3, MBOAT7, MCAM, MCTP1, MCUR1, MDC1, MDFIC, MDN1, MED11, MED14, MED17, MED26, MED8, MEF2B, MEF2C, MEIS2, METTL15, METTL17, METTL3, MFF, MFGE8, MFSD1, MGAT4B, MGLL, MGST3, MIA3, MIGA1, MIS12, MITF, MKLN1, MKS1, MLH1, MLLT3, MLX, MMADHC, MME, MMP24, MOB4, MOSPD1, MOXD1, MPHOSPH9, MPZL1, MRAP2, MRFAP1L1, MRPL1, MRPL10, MRPL11, MRPL12, MRPL16, MRPL32, MRPL40, MRPL47, MRPL51, MRPL53, MRPL9, MRPS11, MRPS14, MRPS16, MRPS18B, MRPS22, MRPS24, MRPS33, MSANTD2, MSANTD4, MSRB3, MTCL2, MTERF3, MTF2, MTG1, MTIF2, MTMR2, MTMR9, MTO1, MTURN, MTX1, MUC1, MUTYH, MXD4, MXRA7, MYNN, MYO1B, MYO1D, MYO5A, MYO6, MYOF, NAA30, NADK, NANOS1, NAPB, NARS2, NASP, NAT14, NAV1, NBL1, NBPF10, NCK1, NCOA3, NDFIP1, NDUFA6, NDUFAF6, NDUFB8, NDUFB9, NDUFC2, NDUFS2, NDUFS3, NDUFS7, NECAP2, NEK6, NFASC, NFE2L1, NFE2L3, NFKBIA, NFYB, NGRN, NIBAN1, NIPAL3, NKX3-1, NME6, NME7, NMNAT1, NMNAT2, NOL10, NOL4L, NPAS2, NPC1, NPDC1, NPHP1, NR1H3, NRCAM, NRM, NSFL1C, NSMCE4A, NSUN4, NSUN5, NTAN1, NTN4, NUBP1, NUDT21, NUMB, NUP37, OAF, OAS1, OAT, OCRL, ODC1, OMD, OPN3, OPTN, ORMDL3, OSBPL1A, OSBPL8, OSGIN2, OSTM1, OTUD7B, OXSM, P4HA1, P4HA2, PABPC4, PAEP, PAG1, PAIP2, PAK1, PAK2, PAMR1, PAN2, PAPOLA, PAPSS2, PARD3B, PARL, PARVA, PBX2, PCLAF, PCNX2, PCOLCE2, PCYT1A, PDE4D, PDHA1, PDHB, PDLIM7, PEA15, PERP, PEX19, PEX5, PFDN4, PGAP6, PGBD3, PGM2L1, PGPEP1, PGRMC2, PHB2, PHF19, PIGC, PIGZ, PIK3C3, PIK3R3, PINK1, PIP5K1C, PITPNA, PITPNB, PKD2, PLA2G12A, PLA2G15, PLA2G4A, PLAG1, PLAT, PLEKHA1, PLEKHA3, PLEKHA4, PLEKHM1, PLPPR2, PLSCR4, PLXNA3, PM20D2, PML, PMP22, PMPCB, PNMA2, PNN, PNRC2, POFUT2, POGLUT2, POLB, POLR2B, POLR2G, POLR2L, POLR3B, POLR3D, PPL, PPP1R15A, PPP1R18, PPP1R3C, PPP1R7, PPP3CC, PPP4R3B, PPT1, PPWD1, PQBP1, PRDX2, PRDX3, PREPL, PRG4, PRICKLE2, PRMT2, PRNP, PRPF31, PRPF38A, PRPF38B, PRPF40A, PRR11, PRRC2B, PRRG1, PRSS12, PRSS22, PRSS23, PRUNE2, PSD3, PSEN1, PSIP1, PSMA3, PSMA4, PSMA6, PSMB10, PSMB8, PSMB9, PSMC1, PSMC2, PSMC6, PSMD4, PSMD6, PSMD7, PSME2, PSME3IP1, PSMG2, PSPC1, PTBP2, PTCD3, PTGES, PTK2, PTMA, PTPN21, PTPRA, PTPRM, PURA, PWWP2B, PXMP2, QTMAN, RAB10, RAB11A, RAB11FIP5, RAB21, RAB22A, RAB2A, RAB34, RAB3GAP1, RAB40B, RAB5B, RAB8B, RABAC1, RABGEF1, RABL6, RAC2, RACK1, RAD51D, RAI2, RALA, RALGAPB, RALY, RAPGEF1, RARRES1, RARS2, RASIP1, RBBP4, RBBP7, RBIS, RBM12, RBM28, RBM39, RBMX, RBP4, RC3H2, RCC2, RCE1, RCHY1, RDH13, RECK, REEP5, RER1, RETREG2, REXO2, RFC4, RFXANK, RGCC, RGN, RGS4, RHBDD1, RHOF, RHOQ, RHOT1, RIOK2, RIOK3, RIPK2, RLIM, RMDN1, RMDN3, RNASE4, RNASEH1, RND3, RNF11, RNF130, RNF135, RNF138, RNF14, RNF149, RNF182, RNF217, RNF32, RNF6, RNGTT, ROBO1, RPL10A, RPL22, RPL23, RPL26L1, RPL35A, RPL37, RPL37A, RPP25L, RPS16, RPS6, RPS7, RRAGC, RRAS, RSBN1L, RSL1D1, RTL8C, RTN3, RTN4, RTTN, RUNX2, RWDD3, RXFP1, S100A11, S100PBP, SAFB, SAMD4A, SAMD9L, SAP18, SAR1A, SARAF, SATL1, SBF2, SBNO2, SCAMP1, SCAND1, SCAPER, SCARA3, SCCPDH, SCG2, SCUBE3, SDC2, SDF4, SDHD, SEC14L4, SEC16B, SEC22B, SEC22C, SEC61A2, SEL1L, SEMA4F, SEPHS1, SERINC1, SERINC3, SERPINI1, SETD6, SETD7, SETD9, SFPQ, SGCD, SGMS1, SGPP1, SGTB, SH3GLB1, SHANK2, SHC4, SHISA4, SHLD2, SHMT2, SHROOM1, SKA2, SKP1, SLC11A2, SLC12A6, SLC12A8, SLC15A4, SLC16A6, SLC16A7, SLC17A5, SLC18B1, SLC19A2, SLC1A1, SLC25A12, SLC25A3, SLC25A30, SLC25A37, SLC25A45, SLC2A13, SLC2A5, SLC31A1, SLC31A2, SLC35E1, SLC35E3, SLC35F5, SLC35H1, SLC37A3, SLC39A11, SLC41A3, SLC43A3, SLC46A1, SLC66A3, SLC6A8, SLC9A6, SLC9D1, SMARCA4, SMARCA5, SMARCB1, SMARCE1, SMC4, SMC6, SMOX, SMUG1, SMURF2, SMYD2, SNAPC3, SNAPC5, SNAPIN, SNN, SNRPA, SNRPB2, SNRPD3, SNRPE, SNRPG, SNX1, SNX10, SNX25, SNX3, SNX33, SNX5, SOCS2, SOCS3, SORBS2, SPARC, SPATC1L, SPATS2L, SPIN3, SPINT1, SPIRE1, SPOCK1, SPRED2, SPTAN1, SPTBN1, SPTSSA, SRD5A1, SRPX2, SRRT, SRSF1, SRSF7, SRXN1, SSH3, SSR1, SSRP1, ST8SIA1, ST8SIA4, STAM, STAT1, STAU2, STBD1, STC2, STIMATE, STK17A, STMN1, STS, STX12, STX2, STX3, STX7, SUB1, SUCLG1, SUGCT, SUMF1, SUMO2, SUN1, SUN2, SUPT6H, SUSD5, SVIL, SWAP70, SYNC, SYNE3, SYNM, SYPL2, SYTL4, TACO1, TADA1, TAF10, TAF1B, TAF1D, TAF5, TAF6, TAF7, TAOK3, TARDBP, TASOR2, TBC1D12, TBC1D2, TBC1D20, TBC1D22A, TBC1D4, TBC1D7, TBC1D9, TBCCD1, TCF3, TCFL5, TCTN3, TDG, TDP2, TEAD2, TERF1, TEX2, TFDP2, TFG, TFPI, TGFBR2, TGIF2, TGOLN2, THAP6, THOC1, THOC5, THY1, TIA1, TIMM10B, TIMM17B, TIPARP, TK2, TLDC2, TLE4, TLR4, TM2D3, TM4SF1, TMBIM1, TMBIM4, TMED3, TMEM127, TMEM140, TMEM144, TMEM150A, TMEM154, TMEM181, TMEM182, TMEM184B, TMEM184C, TMEM237, TMEM245, TMEM248, TMEM44, TMEM45A, TMEM47, TMEM50A, TMEM53, TMEM68, TMEM87B, TMEM9B, TMLHE, TMTC1, TNFAIP3, TNFRSF1B, TNFRSF21, TNFSF11, TNS1, TOLLIP, TOR1B, TPGS2, TPRG1L, TPST2, TRA2B, TRADD, TRAF3, TRAF4, TRAK2, TRAPPC10, TRAPPC6B, TREM1, TRIM32, TRIOBP, TRMT13, TRMT5, TSEN15, TSHZ3, TSLIG1, TSPAN6, TSPO, TTC39B, TTC8, TTF1, TUSC1, TUT7, TWIST1, TWSG1, TXNDC15, TXNRD1, TYMS, TYW3, U2SURP, UACA, UBALD2, UBAP2L, UBE2E2, UBE2F, UBE2N, UBE2Q1, UBE3A, UBIAD1, UBL3, UBP1, UBXN6, UCHL1, UFL1, UGGT2, ULBP2, UQCRC2, UQCRFS1, USP1, USP11, USP15, USP16, USP3, USP53, UTP18, UTP25, UXS1, VAMP1, VAMP2, VAMP3, VCPIP1, VEGFB, VEPH1, VKORC1, VMA12, VMP1, VPS13D, VPS28, VPS37A, VPS41, VTI1B, WBP4, WDR20, WDR26, WDR33, WDR44, WDR5B, WNK1, WNT5B, WRAP73, WWTR1, XG, XPO1, XRCC5, XRCC6, XRN1, XYLT1, YEATS2, YIPF3, YIPF4, YIPF6, YLPM1, YPEL2, ZBTB47, ZC3H7A, ZDHHC2, ZDHHC24, ZDHHC3, ZDHHC7, ZFP28, ZFR, ZHX3, ZIC1, ZMYM6, ZNF106, ZNF136, ZNF146, ZNF174, ZNF22, ZNF229, ZNF230, ZNF280D, ZNF286A, ZNF292, ZNF300, ZNF343, ZNF432, ZNF506, ZNF585A, ZNF639, ZNF644, ZNF654, ZNF692, ZNF711, ZNF724, ZNFX1, ZNHIT6, ZNRF3, ZZZ3

Column: pone.0005846.s011.xls-Tabelle1-Gene_Symbol
Caption: up-regulated with increasing donor age whereas 704 ESTs (including 495 non-redundant genes) were down-regulated (**table S3**)  Gene list of differentially expressed genes in aging of HPC. This table summarizes significantly age-induced (red; 776 ESTs) and age-repressed genes (green; 704 ESTs). The table contains the following columns: 1) Affymetrix ID, 2) Gene Titel, 3) Gene Symbol, 4) Chromosomal location, 5) number of present detections in 19 hybridizations, 6) Correlation coefficient with the template (PTM-matching), and 7) P-value.(0.31 MB XLS)  Click here for additional data file
Genes (1072): ABCA13, ABCC5, ABCE1, ABHD2, ABI2, ACADM, ACADVL, ACOX1, ACP1, ACSM3, ACSS2, ACTR6, ACY3, ADA, ADA2, ADAM28, ADAMTSL4, ADCY9, ADD1, ADGRE1, ADGRG1, ADGRG3, ADHFE1, ADRA2A, AFDN, AFF3, AFG2B, AGAP3, AGTRAP, AHNAK, AIF1L, AIRIM, AKAP12, AKIRIN1, AKR1C3, ALG13, ALKBH8, ALS2, AMMECR1, ANKDD1A, ANKRD10, ANKRD13C, ANKRD16, ANLN, ANXA1, ANXA2, ANXA3, APBA3, APMAP, APTX, ARHGAP9, ARHGEF3, ARIH1, ARIH2, ARL5A, ARL6IP6, ARMC8, ARPC2, ARRDC1, ARRDC3, ARSD, ASAP1, ASB9, ATF3, ATF7IP2, ATOSB, ATOX1, ATP13A5, ATP1B1, ATP2A2, ATP2B1, ATP2B4, ATP5MK, ATP6AP2, ATP6V1D, ATPAF1, AUH, AUTS2, AVL9, AZI2, B3GALNT2, B3GNT5, BANK1, BANP, BARD1, BASP1, BCAP29, BCAS2, BCAT1, BCL11A, BCL2, BCL2L11, BCLAF1, BEND7, BEX1, BEX5, BHLHE40, BHLHE41, BID, BLNK, BMP2K, BOLA2, BPTF, BRD10, BRIX1, BRK1, BRWD1, BTG2, C11orf21, C17orf67, C1D, C1QBP, C6orf89, C9orf85, CA5B, CABLES1, CALHM2, CAMK1D, CAMK2D, CAP1, CAPN2, CAPRIN2, CASP2, CAST, CBR3, CBX1, CBX7, CCDC167, CCDC59, CCDC92, CCNK, CCNL1, CCSER2, CCT8, CD200, CD24, CD300LF, CD33, CD38, CD44, CD59, CD69, CD83, CD9, CDCA7, CDRT4, CENPF, CEP126, CEP20, CEP41, CEP57, CETN2, CFAP36, CFD, CFLAR, CHCHD1, CHCHD7, CHD9, CHEK1, CHEK2, CHORDC1, CHRDL1, CILP, CIP2A, CIRBP, CLASP1, CLEC12A, CLEC2D, CLEC3B, CLIC2, CLIP4, CLK1, CLN8, CLU, CMSS1, CNIH1, CNPY2, COL5A1, CORO6, COTL1, COX5A, CPA3, CREB5, CREBL2, CREG1, CRIM1, CSRP2, CTDSP2, CTDSPL, CTDSPL2, CTNNAL1, CTNNB1, CTNND1, CTR9, CTSA, CXADR, CYB5A, CYCS, CYSTM1, CYTH1, DAAM1, DACH1, DALRD3, DCAF5, DCAF8, DCP2, DCTN2, DCUN1D4, DCUN1D5, DDAH1, DDO, DDX21, DDX46, DDX51, DEPTOR, DGUOK, DHRS9, DIPK1B, DNAH11, DNAI7, DNAJB4, DNAJC12, DNM3, DPH3, DPYSL3, DR1, DRAM1, DUSP16, DUSP18, DUSP3, DVL3, DYNLL2, EAF2, EEIG2, EGFL8, EGLN1, EGLN3, EGR1, EGR3, EHD2, EID3, EIF1AX, EIF1B, EIF2B1, EIF3J, EIF4E, EIF4E3, EIPR1, ELAVL1, ELL2, EMB, EMC8, EME1, EMP1, ENO2, ENSA, ENY2, EPG5, EPGN, EPOR, EPS15L1, EPSTI1, ERAP1, ERG, ERICH1, ERMARD, ESYT1, ETFB, ETS2, EVC2, EXOC7, EXOSC8, EXOSC9, EZH1, EZH2, FAHD1, FAM107B, FAM117B, FAM219B, FAM241A, FAM50A, FAM53A, FAM81B, FANCD2, FANCF, FBXL17, FBXL3, FBXO15, FBXW2, FCER1A, FGF13, FGL2, FHL1, FIGN, FKBP1A, FKBP3, FKBP5, FLII, FLOT1, FLYWCH1, FUBP1, FXYD6, GABBR1, GABPB2, GALM, GALNT10, GALNT7, GAS2L1, GATA2, GBP1, GBP2, GCNT2, GGA2, GID4, GIMAP5, GIMAP6, GIMAP7, GINS2, GLCCI1, GLIPR1, GLIPR2, GLMN, GLRX5, GLYATL1, GM2A, GMNN, GNAI1, GNAS, GNG11, GOLGA1, GOSR2, GPN3, GPR161, GPRASP1, GRAP, GRB10, GRN, GRSF1, GSN, GSTA4, GTF2E2, GTPBP2, GTPBP4, GTPBP8, GUCY1B1, H1-0, H2AC11, H2AC6, H2AZ1, H2BC5, H3-3B, H3C10, H4C8, HAL, HAPSTR1, HCK, HDAC9, HDHD2, HECTD1, HELLS, HEYL, HIF1A, HIP1, HLA-A, HLA-B, HLA-C, HLA-DMA, HLA-DRB1, HLA-E, HLA-F, HMBOX1, HMGN2, HMMR, HNRNPA3, HNRNPC, HNRNPD, HNRNPR, HOXA7, HOXB5, HOXB6, HOXB7, HPGD, HS2ST1, HSF5, HSP90AA1, HSPA14, HSPA1A, HSPA1B, HSPA9, HSPD1, HSPE1, HSPH1, HTATIP2, HYI, IDS, IER3, IER5, IFFO1, IFNGR2, IFRD1, IGF1R, IGF2BP3, IK, IKBKB, IKZF2, IL18, IL4R, IL5RA, IL6R, IL7R, IMPACT, ING3, INPP1, INTS3, INTS8, IPO5, IRF1, IRF8, ITGA4, ITGA5, ITGAL, IVNS1ABP, JAK1, JARID2, JCHAIN, JUNB, KAT6B, KATNIP, KBTBD6, KDELR2, KDM3A, KHNYN, KIAA1143, KIAA1191, KIAA1958, KIF4A, KIF5A, KIN, KISS1R, KLF11, KLF6, KLF9, KLHL15, KLHL23, KLHL8, KPNA4, KRT18, KSR1, L3MBTL4, LACTB2, LAG3, LARS2, LAX1, LCK, LDLRAD4, LEF1, LEPR, LEPROT, LGALS3, LHFPL2, LILRA2, LIN7C, LITAF, LMF1, LMNA, LPAR6, LRBA, LRP8, LRPPRC, LRRC4C, LRRC59, LSM5, LUZP1, LYPLA1, LYRM4, LZIC, MAD2L1, MADD, MAF, MAFF, MAGED4, MAMDC2, MAN1A1, MAN1B1, MAN2A2, MAP2K6, MAP3K3, MAP3K8, MAP4, MAP4K4, MAPRE2, MARCKS, MASP2, MAT2A, MATR3, MB21D2, MCM6, MDFIC, MECP2, MED17, MED30, MEGF10, MEIS1, MEST, MEX3C, MGLL, MICA, MICAL1, MIMS2, MIS18A, MITF, MKNK1, MKRN2, MMP28, MPHOSPH9, MPO, MRPL19, MRPL20, MRPL3, MRPL41, MRPL47, MRPS15, MRPS17, MRPS24, MS4A3, MSMO1, MSRB1, MSRB3, MTBP, MTF2, MTHFD1L, MTHFD2L, MTMR2, MTO1, MTURN, MUC1, MVP, MX1, MYADM, MYB, MYCBP2, MYCN, MYLIP, MYO5A, MYO5C, NAGK, NAP1L1, NAP1L2, NAPEPLD, NAPG, NAT9, NCAPD2, NCAPG, NCOA1, NCOA7, NDE1, NDUFA8, NDUFAF4, NDUFB6, NDUFV3, NEDD1, NEGR1, NEK3, NEK9, NFATC1, NFE2L2, NFIC, NFKBIA, NFYC, NIBAN1, NIFK, NIP7, NKX2-3, NMD3, NME1, NOG, NOLC1, NOP53, NOP58, NPAS3, NPDC1, NPM1, NR1H3, NREP, NSL1, NUMA1, NUP153, NUP88, NUS1, NXT2, OAS2, OCRL, OGG1, OGT, OPN3, ORC4, ORC6, ORMDL1, OSBP, OSGIN2, OXSM, P2RX1, P4HA1, PAFAH1B1, PAG1, PAIP1, PANK1, PAPOLA, PARP12, PARP6, PARP9, PBX3, PBXIP1, PCDH9, PCDHGA4, PCED1A, PCF11, PCLAF, PCNX2, PDE3B, PDE4DIP, PDGFC, PDIA4, PDK1, PDK4, PDLIM1, PDP1, PDZD8, PDZK1, PEAR1, PFAS, PGM2, PGM2L1, PGM5, PHACTR4, PHC3, PHF14, PHYKPL, PIGN, PIK3AP1, PIK3C2B, PIM1, PINX1, PIP4K2C, PIPOX, PITPNC1, PKIA, PLA2G12A, PLAG1, PLCB1, PLCD3, PLEKHM1, PLP2, PLPP1, PLSCR3, PLXDC2, PMAIP1, PNISR, PNMA1, PNN, POC1A, POLA2, POLR2D, POLR2H, POLR3B, POP7, POU2AF1, PPID, PPIL1, PPP1CC, PPP1R3D, PPP4R1, PPP4R2, PPP4R3B, PRC1, PRDM2, PRDX6, PRICKLE4, PRKAA1, PRKDC, PRKG1, PRKG2, PRMT2, PRMT3, PRMT5, PRORP, PROSER2, PRP4K, PRPSAP1, PRR15, PRRT2, PSMA2, PSMD14, PSPH, PTEN, PTGER4, PTGS1, PTPRE, PTPRS, PTTG1, PTTG1IP, PURB, PXDC1, PXMP2, QPRT, QRICH1, QTGAL, R3HDM4, RAB22A, RAB23, RAB27A, RAB34, RAB3D, RAB4B, RAD23B, RAD50, RADX, RAE1, RALGDS, RANBP6, RAP2C, RAPGEF6, RASSF5, RASSF6, RAVER2, RBM4, RBM43, RBMX, RCBTB2, RCN2, RCSD1, RELA, RFC3, RFX2, RGMA, RGS1, RGS2, RHBDF1, RHOBTB3, RHOQ, RIC1, RIN2, RIOX2, RMDN1, RNASEH1, RNASEH2B, RNASEH2C, RNF10, RNF111, RNF138, RNF20, RNF207, ROBO1, ROBO4, RPA1, RPE, RPL22L1, RPL26L1, RPL29, RPP40, RPS2, RRM1, RRP1B, RUBCNL, RUFY1, RUNX2, RUVBL2, S100A10, SAMD4A, SAMD9L, SAR1A, SARM1, SBNO1, SCAMP2, SCARB2, SCML2, SCN3A, SDC4, SDE2, SDHAF3, SEC14L1, SELENOH, SELENOP, SELP, SENP2, SERINC5, SERPINB1, SERPING1, SERPINI1, SETBP1, SETD3, SFT2D1, SFXN1, SFXN3, SH3RF1, SHMT2, SIDT1, SIRPA, SIRT2, SKA2, SKIL, SLC10A3, SLC12A4, SLC16A1, SLC16A5, SLC1A4, SLC20A1, SLC24A3, SLC25A28, SLC25A32, SLC25A4, SLC27A1, SLC35D2, SLC35G2, SLC37A1, SLC38A1, SLC39A3, SLC4A7, SLC66A2, SLC66A3, SLC9B1, SLITRK4, SMAD2, SMARCA5, SMIM7, SMN1, SNAPC5, SNED1, SNRPD1, SNU13, SNX18, SNX33, SOCS3, SOX12, SPAG6, SPARC, SPIRE2, SPPL2B, SPSB2, SPSB3, SPTA1, SPTBN1, SPTLC2, SPTLC3, SQSTM1, SRP72, SRPRB, SRSF3, SSR1, ST3GAL6, ST6GAL2, ST6GALNAC2, STAP1, STAT4, STAU1, STING1, STK38, STK39, STMN1, STMN3, STON1, STOX2, STRAP, STRBP, STYK1, SUB1, SUCLG2, SULT1A1, SUMO1, SUMO2, SYNCRIP, SYNJ2, SYNRG, SYT11, SYTL4, TACC1, TAF9, TAF9B, TAGAP, TAP1, TAPBPL, TBC1D2, TBC1D22B, TBC1D4, TBXAS1, TCEAL2, TCF12, TCF3, TCIRG1, TCP11L2, TCTA, TDG, TECPR2, TEKT2, TESMIN, TFAM, TFDP1, TFDP2, TFPI, TGFB1I1, TGFBR2, THBS3, THEM4, THEMIS2, THOC7, THRB, TIAM1, TIMM21, TINF2, TIPIN, TJP2, TKT, TLCD5, TLDC2, TLE1, TM4SF1, TM9SF1, TM9SF3, TMA7, TMEM107, TMEM126A, TMEM132E, TMEM140, TMEM156, TMEM185A, TMEM243, TMEM273, TMEM43, TMEM69, TMEM97, TNFAIP3, TNFRSF1A, TNIK, TNS3, TOM1, TOM1L1, TOMM22, TOP1, TOP2B, TOX, TPBG, TPCN2, TPD52, TPM1, TPM2, TPP1, TPRG1L, TRA2A, TRA2B, TRAP1, TRH, TRIB1, TRIM38, TRIM45, TRIM47, TRIM69, TRIP13, TRMT10C, TRMT5, TRPS1, TRPV2, TSC22D3, TSEN34, TSN, TSNAX, TSPAN13, TSPAN17, TSPAN2, TSPAN6, TTC31, TTK, TTN, TUBAL3, TXNDC5, TXNIP, TXNL1, TYMS, UBAC2, UBE2D3, UBE2E1, UBE2E2, UBE2H, UBE2J1, UBE2Z, UBE3A, UBE4B, UBQLN1, UCHL1, UCK2, UCP2, UHRF1, ULK1, ULK4, UMODL1, UQCRQ, USP3, USP31, VAMP1, VAMP4, VCPKMT, VGLL4, VIM, VMP1, VPS13A, VPS13D, VPS18, VPS29, VRK1, VTA1, VWA5A, VWF, WASF3, WBP1, WBP11, WDFY1, WDFY2, WDR13, WDR19, WDR33, WDR4, WDR59, WDR82, WEE1, WFDC1, WRNIP1, WWC3, WWOX, XPC, YIPF4, YME1L1, YPEL2, ZAP70, ZBTB10, ZBTB11, ZBTB35, ZBTB44, ZC3H12D, ZC3H15, ZDHHC21, ZEB2, ZFAND3, ZFAND5, ZFC3H1, ZFP36L2, ZFP57, ZFYVE1, ZFYVE21, ZNF124, ZNF169, ZNF18, ZNF185, ZNF207, ZNF274, ZNF281, ZNF440, ZNF518A, ZNF544, ZNF567, ZNF57, ZNF621, ZNF639, ZNF641, ZNF662, ZNF678, ZNF711, ZNF786, ZNF800, ZSCAN18, ZSWIM3, ZSWIM8, ZWINT, ZXDC
